Paper: PMC9822106 (part 100 of 178)
Source: Rummagene, which extracts columns of genes from supplementary tables. Genes are given as human symbols even where the study used another organism, and not in the table's order.

Column: pcbi.1010761.s009.xlsx-Epi_GEMs-V3310
Genes (40): NCOA1, ARSD, ZNF236, IRF2BPL, SLC9A6, HMOX1, GARIN2, AKAP11, RAPGEF2, CLASRP, CCR10, STXBP4, DPF2, UBXN2B, SECISBP2L, CCL5, GNG4, VCAM1, SGMS2, RABGAP1, INKA2, NMUR1, DDI2, SLC60A2, IFITM10, SFMBT2, ZNF84, JSRP1, NCOA6, STX1A, CMIP, WBP1, KLHL3, CREBBP, TRAK2, NR2C1, FSTL1, LAMC1, ASGR2, UBA1

Column: pcbi.1010761.s009.xlsx-Epi_GEMs-V3311
Genes (48): SCAMP1, H2BC21, RAB3GAP1, ZNF319, ZNF225, GTPBP2, ZNF800, ZEB2, METTL15, SLC35E2B, TMIGD2, SMIM14, NBR1, IER5L, RANBP10, SAP30, TRIQK, LUM, INPPL1, STYX, SLC39A9, GMIP, TMSB15B, PDLIM5, HERC2, KDM7A, VWA5A, LYAR, SLC23A2, GAS6, FILIP1, OLFM2, UTY, SMAD7, CLIP4, SCAPER, GALNT2, ZNF14, TUG1, FBXO11, ARMCX5, ZNF776, CEP192, ABCG1, ENGASE, ZBED5, ASPHD2, ERAP1

Column: pcbi.1010761.s009.xlsx-Epi_GEMs-V3312
Genes (41): DOT1L, MAP2K7, ARK2C, KLF8, APBB1, POLR2M, C2, SLC6A16, TMT1A, TBC1D15, SQLE, CDK13, SPEN, LIM2, MSL1, EHMT2, MIB1, INTS4, PPP3CB, HSPB8, ABHD3, F8A3, GZF1, INTS8, THBS1, CA11, IL1R2, CYSRT1, ZNF277, SIT1, PLAGL2, TBC1D4, TMEM161B, HNRNPLL, ZBTB48, SCN3B, OTUD3, NOTCH2, SLC9A6, RIN2, LRRC17

Column: pcbi.1010761.s009.xlsx-Epi_GEMs-V3313
Genes (44): GALK2, LIPE, PIK3CB, ERCC6, TIPARP, ATG16L2, METTL4, NSUN6, PRDM1, PABIR3, UBE2V1, ZNF683, CISH, GXYLT1, ZFP91, USP22, PGM2L1, GTF3C1, RGS16, IDO1, STRADB, DCAF1, SERPINE1, HAS1, FAABTP, ZNF76, TUBGCP5, IFITM10, ZFYVE26, SOS1, ZNF148, TRIM25, ZFP62, OGG1, VPS36, IPMK, ARMC5, TOP2B, TTC21B, CES2, GTPBP1, D2HGDH, MYD88, AGL

Column: pcbi.1010761.s009.xlsx-Epi_GEMs-V3314
Genes (43): ACOX1, UBE2Q1, RNF39, VPS52, EMCN, SH3TC1, MBD3, PTGR3, GPATCH1, PRKACA, TAF13, ZNF652, ATXN7L1, DYNLL2, BRICD5, LGALS9B, BPIFB1, MBD6, COX18, MARK2, METTL8, CHSY1, METTL3, GMIP, BRPF3, EXOC8, DDX51, CISH, TUBD1, PRPF18, TMEM60, TNFRSF4, YTHDF3, LETM2, LTB, MIDEAS, IKZF2, F3, HIF1AN, GOLGA4, TMEM200A, OASL, ARRDC5

Column: pcbi.1010761.s009.xlsx-Epi_GEMs-V3315
Genes (44): PTPRB, TMEM229B, LGALS7, PLEKHM1, MRC1, LHFPL6, CXCL6, ZSCAN9, RNF214, HMGCR, SETBP1, SOS2, LGALS3, ICAM1, ZNF266, RBM41, NPC2, ULK1, CACNB1, ZNF518B, FAM110D, CLEC16A, ITPR2, D2HGDH, FBRS, ARHGAP11B, PRRT2, EXOC6, GBP3, TRPM2, IGHMBP2, BBS2, ZNF638, PGGT1B, KANSL1L, RIC1, PHF2, RTP4, SSBP3, OXSR1, METAP1D, ITM2C, PDE12, FEM1A

Column: pcbi.1010761.s009.xlsx-Epi_GEMs-V3316
Genes (42): FBXO9, MFSD11, NEU3, PNPLA6, PGGT1B, NEMP2, APOOL, MPPE1, MRPS31, NT5C3A, ZNF646, GSR, UBE4A, VPS13C, MAN2C1, CPSF7, TLE3, CAPN7, PHKB, CDK17, ZNF282, NLRC5, SKIC3, PRELP, DPYSL2, ANGPTL2, PAN3, ZNF16, APOA1, PCED1A, CCL28, CLCA4, AHI1, RHOB, SRGAP2C, C17orf67, APOC1, TYW5, TIPARP, EVI5, LSM14B, MYL5

Column: pcbi.1010761.s009.xlsx-Epi_GEMs-V3317
Genes (40): TRAK2, FRAT2, TMEM273, SERPINH1, BORCS5, JAK2, RAB3D, GATD3, RAD54L2, C21orf91, KLC1, ULK4, TPK1, MTMR11, ACTR3B, DDIT3, SNX22, SLC25A38, CEP57, PACS1, NAALADL1, ARIH2, SLC30A7, ATXN3, VPS9D1, LTO1, NABP1, RANGRF, H4C3, LACTB, ABLIM1, PPP1R3E, ARMC8, GASK1B, SUMO4, RABGAP1, KRT14, CD79A, C12orf60, SDC2

Column: pcbi.1010761.s009.xlsx-Epi_GEMs-V3318
Genes (38): LRRC37B, SPATA20, ADCY4, RBBP5, CCDC14, DTX3L, RHOQ, BST1, TIPE2, MRI1, ARHGAP24, RNF135, BTN2A1, WASHC1, AQP1, PEX1, RCOR1, ZBED6, TBC1D24, KBTBD11, FOXJ2, RCN3, INPP5F, HACD4, UBE3D, CARNMT1, BCAT1, BBC3, SLC31A2, BLTP1, WASHC4, CD68, CXCL11, AMN1, KANSL1L, CCL7, CEP250, HERC5

Column: pcbi.1010761.s009.xlsx-Epi_GEMs-V3319
Genes (38): CENPL, BTBD7, NEIL1, ST6GALNAC6, CMTM4, NVL, UVRAG, PDE4D, ZNF225, SPEF2, ETV1, TMEM65, GRK3, KLF16, CGRRF1, NCAM1, STX16, C19orf33, XRN1, CSGALNACT2, CHD8, THRA, USP18, FGD4, ZNF296, ZNF142, LYN, ZRSR2, GOLGA4, XRCC4, KIF13A, TLE4, C2CD5, ZNF410, ZNF562, C19orf47, C12orf75, NF1

Column: pcbi.1010761.s009.xlsx-Epi_GEMs-V3320
Genes (41): H3C10, KIAA0513, TDRD3, ATXN7L3B, TMEM88, TOX, ARRDC2, SVIL, SETDB2, PDIK1L, OLFML2B, RNF135, ISG15, PRKCA, MATN3, NDRG1, ZNF518B, TIGD1, CYTL1, PCED1B, KLHL26, ZDHHC7, RAB11FIP4, ZNF254, SEC24D, PLXNA3, ETV2, ANKRD28, NABP1, RAB9A, IL6ST, MCTP1, ZNF500, HHAT, MAML3, KDM3A, RASA2, NIBAN2, DHX34, ZBTB11, MTF1

Column: pcbi.1010761.s009.xlsx-Epi_GEMs-V3321
Genes (45): RGCC, SESTD1, ZNF529, PTGDS, FXYD3, ST8SIA4, CAVIN3, PEX26, RHPN1, APOLD1, CDKAL1, LZTR1, HTRA3, ZNF699, CSF1R, LIMA1, CLASRP, SLC25A53, CDH13, CLMB, FCGBP, TOB1, CPQ, SENP3, MKNK1, AJM1, INHBA, EIF2AK3, GMFB, IFIT5, SLC25A20, CPAMD8, JARID2, FBXO42, GJA4, FES, DBT, NGLY1, HCAR2, TRIOBP, TMEM170A, CAPN15, DISC1, OSBPL10, DNAJC16

Column: pcbi.1010761.s009.xlsx-Epi_GEMs-V3322
Genes (46): AREL1, LIMS2, KCTD2, PDPK1, IKZF5, USP32, TXNRD1, TLK1, STK36, BCL9L, HCAR2, DUS2, SH3TC1, DGKD, PROX1, ATMIN, ZNF624, INAFM1, ZNF385D, DDX51, TSC22D2, SARM1, TTC21B, TMEM45A, TMCC1, MICAL1, FBXL4, RGS14, CLIC3, ALOX5AP, CA5B, KCNE1, ARHGAP17, PEX6, NKAPD1, VAV3, RABEP2, SLC9A9, DNASE1, COL6A3, TNFRSF21, SPG11, MYLIP, IL18R1, PLK2, TSPYL2

Column: pcbi.1010761.s009.xlsx-Epi_GEMs-V3323
Genes (46): CLSTN1, CLEC14A, ZBTB16, TRMT6, DBF4, CACNA2D3, LIN7A, SHROOM1, PAXBP1, GAS6, FGD4, EHMT1, EEF1G, MDC1, KLHL6, KLHL18, ANKRD35, NPTN, WDR5B, FXYD3, IGIP, TTF1, ITGA2, KBTBD7, SPRR2A, C2CD2L, SEC24A, RFESD, ZBTB21, ST6GALNAC6, ZCCHC3, EPB41L3, IL10RA, PM20D2, IRAG1, C2CD5, ZDHHC17, ARMC8, ANKRD49, LTC4S, NUDT16, RHOB, KRT14, TMCC3, ITPKB, ZC3H10

Column: pcbi.1010761.s009.xlsx-Epi_GEMs-V3324
Genes (45): IKZF5, SLC4A8, SH2B1, HOMER1, PATZ1, TUT7, SERTAD3, RASSF4, EXOC6, TMEM80, SLC39A9, SLC35E1, KDM7A, ARHGEF2, CRLF3, GNG4, FAM110A, H4C5, TVP23C, EMILIN1, ZNF224, SRGAP2C, IL1R2, CCDC82, RUBCN, GTPBP10, ABTB3, UBE2Q1, KCNK6, CNNM2, FLCN, CEP135, CPT1A, OAS2, MAP3K1, LGALS8, GTF2H2C, SAMD4B, UBASH3A, ZNF726, JADE1, TAGAP, SH2B2, CASP2, TCTN3

Column: pcbi.1010761.s009.xlsx-Epi_GEMs-V3325
Genes (45): PARP12, SBF1, SLC37A3, MAGIX, ECD, TFEC, GAPT, WDR83, CAPN3, NUAK1, MMRN2, CDKAL1, CENPV, ATP6V0A1, SYP, ZSCAN5A, DENND6A, SH3BGRL2, GSR, ADGRG1, ELK4, WWTR1, HHEX, H2BC5, NOTCH2, IGIP, WRN, CEP120, ZFP14, ZNF414, ARRDC4, SMARCA2, C3orf38, USP12, ZC3H8, RRM2B, ELF4, CLDN11, MEF2A, ZNF75D, CCL8, LACTB, NQO1, ADCY4, GK

Column: pcbi.1010761.s009.xlsx-Epi_GEMs-V3326
Genes (43): FGF7, ZNF605, SP1, PDS5A, FAM193A, CCDC102B, PLAGL2, IP6K1, TSPAN5, C2orf76, TMEM245, AP5M1, ZNF507, FGFBP3, ACP3, CCDC32, PGAP1, MRPS31, USP6, IER5, NCALD, SFXN5, GRAP2, CCL11, AGTPBP1, AMPD2, POLD4, SFRP1, SLC25A36, EBF1, PTGR3, ZFP91, MRE11, G2E3, FCHSD1, HSPH1, ADAM15, RBM10, IL9R, CPM, TCAF2, CKB, ARMC7

Column: pcbi.1010761.s009.xlsx-Epi_GEMs-V3327
Genes (44): MARCO, FRMD4B, PRKCQ, OSTM1, WASHC2C, TOX, BMAL1, WWP2, ARNT, WDR54, MIGA1, EPB41, LATS1, LILRB1, FBF1, PI4KB, PPP1R35, R3HDM2, ZNF786, NSUN3, SERF1A, CCL19, VPS37B, GCLM, S100A2, RETREG3, VPREB3, XYLT2, NNT, NSF, CD177, UBQLN2, WDR59, ZC3H12A, PASK, SPIDR, GRAP, STK38, THAP2, PIKFYVE, MOAP1, TRIM11, IGFBP3, POLR2J2

Column: pcbi.1010761.s009.xlsx-Epi_GEMs-V3328
Genes (43): SPINK2, TRMT2B, PLAAT2, ZBTB11, GZMK, PF4, IFIT3, CTC1, TMEM135, ARRDC2, IL12RB1, VSIG4, IRF2BP2, GPHRB, ZSWIM4, GCH1, TRAF5, PDE7A, F8A1, CGAS, CLDN4, CKB, FUCA1, PIBF1, PLAU, PIDD1, PIGB, SOCS3, FYRD1, CCR4, GDAP2, CNOT4, CD79A, EFNA5, SLC16A11, TSPYL4, ZNF845, PLCXD1, AP1S3, KLF7, LIMA1, DEGS2, PHKA2

Column: pcbi.1010761.s009.xlsx-Epi_GEMs-V3329
Genes (40): ZNF91, GABPB2, ANGPTL4, ZNF559, MON2, SLC2A6, ZNF10, USP22, TRIM21, WFDC2, GATA3, PABIR3, NFIB, SNRK, SLC16A11, RAB21, TMEM33, TGM1, TRIM66, KYAT1, BBC3, NAP1L2, MESP1, FAS, USP6, MAP1A, EBF1, SHLD2, QTGAL, RASGRP1, NADSYN1, TPCN1, SPRR1B, LYRM7, CDCA7, LAMB3, FRYL, CREB3L2, ACRBP, UGGT1

Column: pcbi.1010761.s009.xlsx-Epi_GEMs-V3330
Genes (43): MAP3K3, AKT3, SYMPK, KLF10, MMP7, PCSK5, TMEM100, SENP1, SLK, SNTB2, BTBD9, NBPF19, PLCL1, SLC2A13, RAB27A, HIRA, PDLIM1, NR4A2, MAP2K4, ZKSCAN2, DDX60L, NDOR1, ACSS1, ANGPT2, POC5, GAS7, MMP1, RND1, CD300LF, INSIG1, NFX1, FBXO31, TMEM45A, ATP2B1, OSTM1, ADGRL4, HOMER1, GPR137B, ABHD17A, RMDN2, MTMR12, LGR6, STK38L

Column: pcbi.1010761.s009.xlsx-Epi_GEMs-V3331
Genes (48): QRICH1, TENT4B, RNF122, ATF2, PIK3CD, PROSER3, B3GNT2, SLC8A1, SERTAD2, ZNF134, GATAD2A, MSI2, LMCD1, DPF3, TBC1D19, SAMD4B, ASAH1, KLF4, YTHDF3, WDR76, PDE7B, CEACAM5, FRMD4A, SLC16A6, SLC25A38, LPAR2, NUDT17, EFR3A, SMYD4, LIX1L, ASB2, NAPB, HAL, WDR37, MFAP2, SBF1, ZSCAN25, RNGTT, ADAMTS1, ZNF169, MMS22L, GPR68, BICRAL, C3orf38, CLSTN3, TNNT3, BRD10, HELZ2

Column: pcbi.1010761.s009.xlsx-Epi_GEMs-V3332
Genes (44): TBX1, CLNK, FZD10, JAG2, USP12, BCAS1, APOLD1, C19orf33, LENG1, ZNF644, AMMECR1, SCAMP4, NRIP1, NFATC2IP, ADAP1, ASNS, ARNT, ALPL, RBM15, PDP2, PAX5, CENPT, CCDC57, CEPT1, SGSH, CNKSR3, ABHD17A, GATAD2A, IVL, UBXN7, TMCC1, CTDP1, SP140, RFLNB, ZNF668, SECTM1, PRKCH, TPRN, ZHX2, HCAR2, CBX4, DPF2, IL1A, SBF2

Column: pcbi.1010761.s009.xlsx-Epi_GEMs-V3333
Genes (41): SAMD4A, RASA1, TBCCD1, RELL2, TRUB1, SLC30A4, CSF2RA, NISCH, BEND7, MPZL3, NPTN, TTC31, ZNF302, ZNF267, ARL8A, CCDC9, CCL23, JAKMIP1, LHPP, RBM33, CACNA1A, OLFML3, ZNF589, ZNF212, MATN2, HSD17B7, KREMEN2, ATF3, ZNF273, POLD4, ARMCX4, PERP, BCAS1, IFIT3, HHAT, SUPT3H, SELENON, LGALS9B, NECTIN4, ENTPD4, NRL

Column: pcbi.1010761.s009.xlsx-Epi_GEMs-V3334
Genes (41): ZNF14, PIK3CA, MON2, S1PR2, LGALS8, FADS3, TNKS2, LAIR1, HCAR3, GOLGB1, ABR, FOXP4, RDH10, PTCD3, IRAG1, SPINK5, ZFX, PLIN2, NR2F2, ZNF646, MTG1, IL18R1, MTERF2, PRMT7, TTYH3, ZNF527, ZNF264, ZNF707, NFYA, BTBD9, LCORL, CHMP7, SLC6A16, RAB11FIP1, PIGB, TRPV2, TNFRSF12A, IL1A, ERMAP, NR4A3, POMT1

Column: pcbi.1010761.s009.xlsx-Epi_GEMs-V3335
Genes (41): VPS37B, JAK3, ZNF333, KLHL21, GALNT10, HS3ST3B1, ZNF793, IFT38, GDAP2, CA2, HEATR1, TP53I11, ZBTB49, TOGARAM1, SEMA4F, KDM6B, BHLHE40, CWF19L2, LMO2, TRPM7, KIAA2013, RLF, WBP2NL, AFAP1L2, ING5, ATXN2L, KBTBD2, TRAF3, BACH2, SLCO2B1, POLI, PLXDC1, CCDC152, FAM53C, DIP2B, CIART, STRIP1, MAST4, TMEM140, FCRLB, AKR1B10

Column: pcbi.1010761.s009.xlsx-Epi_GEMs-V3336
Genes (42): STX12, DRAXIN, CD40, PFN2, GATAD1, APOBEC3D, ZNF699, SPOPL, ANAPC1, LMO7, TAS2R4, SECTM1, GALNT2, MTERF1, TINAGL1, TXN, RREB1, TRPS1, PHF3, IL2RA, CTC1, LYZ, ZMYND8, MSRB1, RPS27, SMARCC2, ZNF276, BICRAL, MED23, TMEM107, OPA1, ITGA9, MNT, GLE1, DMKN, XRRA1, PIDD1, SNRK, CTHRC1, BRPF3, GTF2IRD2, SIPA1L1

Column: pcbi.1010761.s009.xlsx-Epi_GEMs-V3337
Genes (44): PPP1R21, SLC25A53, NECTIN2, HEATR3, CD93, TBL1X, GAB1, RNF157, ZNF830, STX11, EDN1, TASOR, TTC21B, MACC1, TMF1, CDADC1, SRF, PERP, ZNF502, TINAGL1, MLLT11, HUWE1, RGS16, GDF15, PRKAG2, GTPBP10, FIG4, DIPK2A, PROB1, PAXBP1, SIK3, ITGB4, CDK5R1, XPO7, ZNF419, SRGAP2B, ZNF410, TMEM120B, FOXK1, TPK1, PLEKHH2, TNRC6A, COG3, SLC35E2B

Column: pcbi.1010761.s009.xlsx-Epi_GEMs-V3338
Genes (41): HOXB2, RPUSD2, FASTKD5, TADA2B, ACTA2, ATP2B4, TBC1D10B, PHTF1, PIBF1, ZNF561, STAT4, GNLY, ARMCX4, RECQL, NNMT, TAF13, HK3, CXCL11, DGAT2, CA13, MEMO1, HELQ, LRRC8B, FCMR, NOCT, GALNT7, SOBP, RBM33, NSUN3, ANAPC1, COCH, PRICKLE4, LETM2, STYX, CMIP, ZNHIT6, ZNF92, SEPSECS, PLTP, LYST, EMILIN1

Column: pcbi.1010761.s009.xlsx-Epi_GEMs-V3339
Genes (45): RNF4, IL36RN, MBOAT7, MALL, CEP120, TRAPPC11, CD9, UACA, PECR, DNAJC27, HSH2D, TOR1AIP2, F2R, ACAT1, KRI1, YLPM1, HSP90AA1, SLC25A42, AKAP5, MAGEE1, OGT, NVL, N4BP2, CCL4, SCAF4, LPAR5, ASTE1, CEP250, C12orf76, SYT5, IRF5, TPCN2, ZKSCAN2, ANKS3, SKIC3, GBA2, WHRN, ZNF862, FAR1, KIAA0040, ALG11, ASCL2, SORL1, DMAC2L, ARMCX5

Column: pcbi.1010761.s009.xlsx-Epi_GEMs-V3340
Genes (44): TMEM143, ERRFI1, ZDHHC21, PRKCA, TMEM40, SCAF4, TMEM170A, PRSS27, IRAK4, ERAP1, USP51, TGM1, ZNF700, ZNF875, FLCN, TNFRSF13C, PTGS2, ICE2, RLN2, ZNF500, ABCC1, SYNJ1, UBR4, GPD2, PDE7B, KDM2B, NPLOC4, PRR5L, AKAP11, GMEB1, SETBP1, FBXL3, RELCH, MROH8, IGFLR1, ZBTB49, FAM184A, NRDE2, H2AX, SESN1, TNFAIP3, DKK3, DNAJC16, ZNF775

Column: pcbi.1010761.s009.xlsx-Epi_GEMs-V3341
Genes (48): ACP5, LAMB3, JSRP1, SERPINA1, UTY, ZNF76, ATXN7L2, NPRL2, EAF2, BAHD1, SPTY2D1, OTOA, ZNF780A, SLC35E2B, LPCAT1, FXYD1, ZNF324, FBXO33, ADAM19, TSC2, GABBR1, DNAAF9, PTBP2, MAST4, NBEAL2, ARHGEF40, ZNF570, IL36RN, ZNF468, THAP12, CCSAP, C2CD3, SERPINB2, H2BC15, FOXK1, IRGQ, LFNG, CAPN3, SF3B3, HPGDS, LDLR, SLC20A1, SLC7A6OS, CAPS, LRRC27, MAD2L1, SIGLEC1, TRIB2

Column: pcbi.1010761.s009.xlsx-Epi_GEMs-V3342
Genes (44): DPYSL2, COL6A3, AQR, ACTR3B, WASHC4, ZMIZ1, APOLD1, CYB561D2, ZNF141, OSBPL11, FAAP100, MSMB, SMPDL3A, RNF170, THEM4, ZNF160, ID3, SAMD4A, VPS13D, HSPA1B, TBL1X, ADAM19, GOLM2, ADRB2, C2orf42, DYSF, PHC3, TRANK1, ACLY, EPAS1, TMEM204, SYMPK, GARRE1, S1PR5, LRRC8B, PDP2, ING5, FAM174B, CD86, SCAI, COX7A1, TSLIG3C, EFHC1, BMP2K

Column: pcbi.1010761.s009.xlsx-Epi_GEMs-V3343
Genes (44): FBXO34, ADNP, TMEM106A, PLAU, WHAMM, ZNF248, GPAT3, NPEPPS, ZNF841, ZNF577, SEMA4F, TMEM245, ZC3H8, S100PBP, MEF2D, ZMYM5, BRAF, MED13, MAOB, APMAP, MDC1, SS18L1, SMURF2, ZHX2, MZF1, XRN1, RHOQ, ZBTB34, GON4L, RARRES2, MKNK1, ALOX5AP, RAB12, CEP290, CPSF7, TMEM60, SLC40A1, PPM1L, ARMC2, QTMAN, ZNF700, RABL2A, H2BC21, CSF1

Column: pcbi.1010761.s009.xlsx-Epi_GEMs-V3344
Genes (42): UBAP1L, LAMC1, KRABD5, RRM2, NBPF11, WAPL, SLC2A4RG, MYL5, CTBS, RALGAPA1, ANGEL2, TTLL3, ZNF615, MT1G, C1QTNF3, MAP1A, IFI44L, CLEC16A, NAAA, RNF4, OTUD7A, PRRT2, KRT17, TASL, HIVEP2, TBC1D15, CHD3, NAGA, IL6ST, MMP12, UBR5, GDAP2, OSBPL10, CWC22, SHTN1, CAPN15, RAD51B, ZNF606, SELENON, ITPRIP, XIAP, NFIL3

Column: pcbi.1010761.s009.xlsx-Epi_GEMs-V3345
Genes (44): DDX39B, WARS1, FMR1, RELCH, TTC7A, PRKCB, IGIP, CNKSR3, EXOG, NDRG2, TRIP12, DENND4A, CMTM8, TRMT10C, HFE, SLC25A30, GNG11, FHIP1B, HNRNPLL, TSLIG2, GATA2, PRXL2A, COL5A1, SHISA2, GBP1, JARID2, AGR2, TRMT13, CLK2, C10orf95, CABP4, VPS33B, CAMK2D, ZFYVE26, C11orf96, TNFAIP3, ZNF775, CLDN5, RAD51D, STK36, ZNF839, RPGR, PHACTR1, SVIL

Column: pcbi.1010761.s009.xlsx-Epi_GEMs-V3346
Genes (43): ZC3H8, PIK3C3, ABCB7, SLC45A3, AREG, SZT2, APOC1, ZNF92, KLF7, IGSF8, IRS2, ZNF467, LTB, COL14A1, DYNC1LI2, RAB3GAP1, NR5A2, TFCP2, CDK6, LRRC17, UIMC1, PCGF3, RBKS, RDH10, C3orf38, TPSAB1, CHD3, RCN3, SMARCA2, ZNF527, GOLPH3, TRMT13, HGSNAT, LYZ, PMEPA1, H4C3, MAP2K4, SETDB1, PWWP2A, UBOX5, CHERP, COCH, TRIM8

Column: pcbi.1010761.s009.xlsx-Epi_GEMs-V3347
Genes (43): H4C8, LYNX1, NUSAP1, PLXNA3, PRDM1, MAP4K2, ACAT1, IRF7, IGFBP3, ARHGEF26, ADCY7, KMO, BOLA2B, ZBTB37, RPS6KA3, BNIP3, ZNF385D, HECTD4, VPS53, CDCA7, PCNX2, CLEC4E, NBPF9, CCDC102B, DPYSL2, KRT80, MAP3K7, DYRK1A, JAK2, MEI1, MCPH1, MON2, KICS2, SCAF4, SLFN12, NOSTRIN, KYAT1, DENND1B, RAB3GAP2, ZNF646, VCL, TP53INP2, CUL2

Column: pcbi.1010761.s009.xlsx-Epi_GEMs-V3348
Genes (45): VPS13D, KCTD21, HSPA6, TESC, MEX3C, WHAMM, MLKL, RIF1, ZNF524, POLR3E, FXYD3, LRFN1, HECTD4, TRIB3, MAP3K10, RNF220, SCAF4, CDS2, ARL11, WFDC2, ANKRD52, SETX, TBC1D4, RNASE7, LENG8, MAN2B1, SMOX, ZNF506, LIG4, COL4A1, CRADD, ERP27, KRT4, SOWAHD, STAM, BAG5, RNF170, TOP2B, TOM1, NIPBL, DIO2, AP3S2, SMIM8, NXF1, DCP1A

Column: pcbi.1010761.s009.xlsx-Epi_GEMs-V3349
Genes (43): SOX17, CDAN1, ARHGAP12, FAS, PABIR3, SYNPO, PIK3CD, RMND5A, HNRNPLL, ZNF101, LOXL1, MLYCD, FLVCR1, FRAT1, SFXN5, KPNA6, DHFR2, C1orf54, PROSER3, B3GAT2, XPO6, ZSCAN5A, BST1, ZNF329, FAM111A, ARID3A, DNAAF2, THUMPD1, NOP9, CXCL3, NAALADL1, PRSS27, IQCN, ZNF316, NVL, COQ7, WHAMM, WBP2NL, HGS, JOSD1, OGFRL1, KDM5D, JMJD6

Column: pcbi.1010761.s009.xlsx-Epi_GEMs-V3350
Genes (45): CWC22, MIGA1, TYW1B, FAM117A, STXBP3, SP140L, DPEP2, RAPGEF1, EPC2, PLCE1, RHOT1, WDFY2, GTF2H2, APPL1, NEK9, TRIM4, ITPR2, LRCOL1, TBC1D31, PSTPIP2, AARSD1, STK26, OSGIN2, USP21, RNF38, SEMA3B, POLK, TNFSF12, TPK1, HDIP1, RNF122, RRAD, CALCOCO1, PPP3CB, ZBTB14, B3GAT2, ZNF329, CCDC7, EMSY, CXCL8, MAN2B2, PTAR1, NHERF2, IFFO1, ZNF212

Column: pcbi.1010761.s009.xlsx-Epi_GEMs-V3351
Genes (46): RAP1GDS1, GRB10, ENO3, TSC22D2, TADA2B, LENG1, ZNF528, SGK1, PSMA6, AKR1C1, SLC6A6, ARHGEF11, COL1A2, RFESD, WHRN, BAMBI, AKAP8L, MIDEAS, KIAA0825, GGT5, HAGHL, MT1G, SNAI2, SMAD9, PLBD1, TRIM46, ZNF414, ALG6, ALG11, PHF21A, NEU1, UBN2, TNPO3, RNFT1, STXBP4, DPYSL2, MXRA8, CCNY, CDKAL1, ZNF254, PLXNA3, DHX37, GHRL, SLC33A1, PLAT, BICDL1

Column: pcbi.1010761.s009.xlsx-Epi_GEMs-V3352
Genes (47): DHX58, SIK3, SLC22A15, TRMT1, PGBD2, TBC1D20, CLDN1, MLH3, TIFA, N4BP2, ETV1, STAB1, MCM3, VEGFA, TBCCD1, CLIC3, SP2, TRIM5, TDP1, CABIN1, ITPRID2, PPOX, SOCS7, UBE3D, KDM6B, TLR4, STXBP6, IL3RA, ZNF615, ZNF770, H2AC25, SELP, L3MBTL3, ETS2, TMEM107, SORBS2, UBXN7, PLK1, CAPN15, GRIPAP1, LCORL, PRSS22, EDN1, ZNF251, SRGAP2, ABCG1, CXADR

Column: pcbi.1010761.s009.xlsx-Epi_GEMs-V3353
Genes (46): DOCK5, GEM, CTCF, GPAT4, BCL11A, CMTR1, RASSF2, SYNM, ITM2C, MTMR9, CKM, ATP6V0A1, AHNAK2, DRAM1, ZC3H12D, PGGHG, CNEP1R1, NCOA4, ZKSCAN8, AKNA, TYK2, INPP4A, DST, BCL9L, RAPGEF3, CTSL, RTP4, CDKN2C, AKR1B10, IKZF5, DOCK9, NRP1, MAOB, MAN2A1, AP3M1, ZNF550, CCDC50, HYPK, MICAL2, TRAK2, SLC46A3, ERMAP, ZNF431, MEF2A, E2F5, TENT5A

Column: pcbi.1010761.s009.xlsx-Epi_GEMs-V3354
Genes (48): CCNK, RIF1, SMAD4, DENND1A, RALGDS, SUSD6, ZNF527, FAM117A, BTG1, CMIP, EREG, PROB1, BOLA2B, GDF15, ATP10A, NR2C1, GNG2, SLC35A1, SIRPB1, MTSS1, COL3A1, ZSWIM9, EHBP1L1, RGP1, USP21, GSTP1, THRA, PPP2R5E, SH2B3, SLC38A12, CCDC144A, ZFX, FUT8, ZNF335, RAB8B, OXR1, MYEF2, MRTFB, HDAC9, KMT2B, KDM4B, VPS45, CDK11B, PBRM1, SETD6, HDAC4, ARMCX3, KAT2B

Column: pcbi.1010761.s009.xlsx-Epi_GEMs-V3355
Genes (46): ARK2N, WDR37, KDM1B, TOP3B, BRD10, ZC3H4, ZNF383, ARMCX3, NEFL, NPDC1, VMO1, SLC25A37, ANGEL2, AKAP5, ARHGEF7, PIK3CD, SOCS7, RRAS2, ZNF548, SEMA3B, DRAM1, MR1, MLYCD, IGF2R, TRIM41, FAR1, ZNF582, NCOA3, ATF5, SCAPER, COL4A1, PARP12, EDN1, FAM53C, CDKN2A, PRDM15, CEMIP, MRC1, ARSA, SFR1, PGBD4, GLYR1, USP12, NAIF1, KLF12, TFCP2

Column: pcbi.1010761.s009.xlsx-Epi_GEMs-V3356
Genes (45): CLEC4A, RAB9A, SETD4, NBPF20, EME2, ERO1A, MSR1, MPP7, C1GALT1, CCDC57, ZNF566, SMIM1, DGKD, SPOP, HIRA, APOBEC3H, PPBP, EPHB6, PTAFR, ATP6V0A1, SGK1, PIK3CD, BCO2, NLRP2, SIPA1L3, ADAP2, FAM193A, ERN1, SOX18, TMEM229B, FOXO3, LEF1, BLVRB, CD36, H2AZ1, C6orf47, CAMK4, BRD1, FHIP1B, AMMECR1, TIA1, TSHZ2, MPZL2, SLC35A1, D2HGDH

Column: pcbi.1010761.s009.xlsx-Epi_GEMs-V3357
Genes (42): STRIP1, PIEZO1, POLR2A, HOXB3, IREB2, KLK8, ABHD14A, CNOT6, RUBCNL, PDZD8, SELP, BPIFB1, SP2, PRR4, TBP, PLCE1, OPN3, COL17A1, SC5D, NSMAF, DENND4C, PRKACB, EMILIN2, DNAJA4, MAP2K4, ZNF324, EPHA1, RBM27, AMT, PLEKHF2, SGMS1, ZNF331, CDKAL1, KLHL12, ZNF785, INTS1, KLF8, PXYLP1, ABHD18, VPS54, GRB10, DGKE

Column: pcbi.1010761.s009.xlsx-Epi_GEMs-V3358
Genes (44): KIAA0586, TFCP2, GNG4, DNHD1, ACSL6, CBFA2T2, PRRT2, CEP170, CCND1, PLA2G7, UBR2, CDKN2AIP, IL13RA2, UNKL, ITPRIPL1, SLCO3A1, SERINC5, ACAD8, RBM45, MTMR1, SULT1A1, FAM8A1, RUBCN, NCK2, HSPA2, B3GNT5, MS4A6A, SIN3B, IRF2BP2, WDR7, RASA2, H2AZ1, NECTIN4, TRIM39, STK11, SIN3A, AQP1, CLIP4, HDDC3, DAAM1, BLNK, KRT7, ZNF517, ARRDC4

Column: pcbi.1010761.s009.xlsx-Epi_GEMs-V3359
Genes (43): MYCT1, ANO9, AFAP1L2, PHKB, KRT6A, POU3F1, TSPAN13, ZKSCAN1, AKT2, TRIM58, ADNP, PTPRE, MIGA1, SPHK2, STAM, TLE3, KPNA5, ZBTB11, SMCO4, NSUN6, PHF3, ZNF429, RRAS2, DSC2, MAL2, TUG1, CDS2, CLDN15, RNASEL, PLCG2, PMP22, MVD, PKIG, COL17A1, DAPP1, MUC16, NUP98, NADSYN1, LY96, ZNF839, FAM193A, HSPH1, HMGCS1

Column: pcbi.1010761.s009.xlsx-Epi_GEMs-V3360
Genes (45): STX17, CAVIN1, HDAC10, ZNF280D, RPTOR, RNGTT, ADAP2, FAM53B, FGD3, S100A13, VAV1, LATS1, MTSS1, TXNDC11, MB, TTL, SNAI1, RDH11, CUTC, ZNF790, EDEM3, IL10RA, SETD7, TMED5, NUP50, GK, RALGPS2, FGD4, ZNF891, RPS6KC1, ALDOC, ZNF395, NIBAN2, SNX10, SFXN5, GCH1, FDXACB1, GPC3, B3GAT2, PTER, DEPP1, RANBP6, HAMP, DOCK5, CTBP1

Column: pcbi.1010761.s009.xlsx-Epi_GEMs-V3361
Genes (46): MTMR9, MAPRE2, FURIN, PTP4A3, PIEZO2, SZT2, IGFBP2, PRKCD, RPS6KA3, POLM, ZFP90, FAM8A1, CHD1L, PDE3B, MBTPS1, PPIP5K2, TTL, RUBCNL, ZEB2, ANKDD1A, USF3, TAL1, RAD17, SRGAP2, KIF22, HERC6, KIDINS220, PRPF39, PLAUR, RSAD2, FRMD4B, ENPP4, MEPCE, ZNF467, MEOX1, AP4E1, TRAK2, FGL2, STX3, DXO, TXN, TTC31, SH3TC1, TRRAP, AHCYL2, CD81

Column: pcbi.1010761.s009.xlsx-Epi_GEMs-V3362
Genes (44): AP5Z1, ADHFE1, TMEM204, CCDC3, CNNM3, NVL, THEM4, VPS45, RGS5, KANK3, TULP4, RUNX1, KIF21A, IGIP, DYNLL2, DHX37, YJEFN3, PPP3R1, HPGD, TF, SNX27, BTAF1, RBM45, MRE11, COQ10A, APOBEC3G, SLC39A9, GTF2IRD2B, ZNF382, SOCS5, ENO2, PXN, CCL4L2, S100P, STAB1, ZNF638, ZC3H18, ABAT, WRN, SNCA, ZSCAN5A, POGLUT1, PLCE1, CGRRF1

Column: pcbi.1010761.s009.xlsx-Epi_GEMs-V3363
Genes (43): MEFV, SETD6, WDR6, MKI67, VAV1, RRAD, LCN2, NHSL2, ASPM, PKN2, KDM3A, DOT1L, LASP1NB, SENP5, THADA, TTBK2, ELMO1, KRT5, MED13L, ZHX2, RDH13, F3, ARL17B, NUP58, ADPRH, GPAT3, MRE11, C1QA, RPS6KB1, ACTA2, SP4, SEC24B, STXBP4, PLXNB2, DHRS9, ZBTB48, PKIG, STXBP6, ATP6V1A, METTL3, KCNK12, TRIM73, TUBA1C

Column: pcbi.1010761.s009.xlsx-Epi_GEMs-V3364
Genes (40): EPCIP, S100P, PGBD4, CERK, MDC1, RPAP1, PRKACA, ERO1A, LYN, SRRT, S100A8, MTERF2, SNX9, PRMT7, HACD1, RNFT1, POLH, ING1, RAB12, THAP1, CALHM2, CCDC191, ECM1, JOSD1, HEATR1, TAF4, LMO2, LMO7, DAGLB, NACA2, MEF2A, CENPM, PSEN1, PHC3, C2CD2L, NOTCH2, SF3A1, NHSL2, ATP6V1E2, CRKL

Column: pcbi.1010761.s009.xlsx-Epi_GEMs-V3365
Genes (47): LAPTM4A, TNKS, GSDMB, ZNF417, MANBA, C6orf47, TMEM143, GTF2IRD2B, PAK1, BNIP3, TMEM164, CNST, UPF3B, TLR6, TANGO2, SKI, PANK4, ANKZF1, DDI2, THAP12, AURKB, TIGD7, SMYD4, HYAL2, C12orf76, ZNF212, SPRR1B, TATDN2, ARRDC3, PRR12, MED16, ANKRD52, CRCP, IRAK1, ZNF677, PLXDC2, LRRK2, CRTC1, TMPRSS11E, CHD1L, CCDC186, ARHGEF15, C2CD3, ZDHHC21, PTCH1, SLC25A38, APBA2

Column: pcbi.1010761.s009.xlsx-Epi_GEMs-V3366
Genes (48): VEZF1, GPAT4, MAST3, RPGR, RAD51B, SERAC1, TNFRSF13C, CDK12, TMEM127, SH2B1, TECPR1, MBTPS1, NAAA, SCYL2, DRAM1, COLEC12, RAB4B, TAS2R14, BRWD3, CEP290, NAF1, UNKL, ZNF182, NKG7, RRM2, GLYR1, TMEM144, MX2, SFXN3, FOXK2, PTPN9, PROCA1, RNASE7, BTG2, PDIK1L, GPCPD1, TNFSF15, PM20D2, H1-4, BST1, INO80D, GRHL1, SVIL, IL21R, ASGR1, ABHD18, LRFN1, AKAP5

Column: pcbi.1010761.s009.xlsx-Epi_GEMs-V3367
Genes (44): MBD6, CEMIP, CCNL2, PDPK1, ATP10D, USP32, SLFN12, GSTP1, ATG14, FMR1, PTPRE, TRRAP, CMTM8, ABCB7, SMURF2, PDE4A, PTGER2, BBS2, DGKD, PTGER4, EPAS1, IL23A, ACAD8, NCALD, G2E3, CASP10, SCYL3, ZNF507, RNF216, CCDC32, CREM, CDKN2C, BLM, PTPRS, PRICKLE4, TMEM170A, KIR2DL4, HSPB1, FASTKD5, ADAM19, RANBP10, ZC3H10, APOE, ZNF420

Column: pcbi.1010761.s009.xlsx-Epi_GEMs-V3368
Genes (42): LAT2, ITGAX, SUPT20H, UIMC1, FAAP100, PRDX1, FIG4, PLEKHA1, RASA2, CLIP4, ITGA1, CYSRT1, LILRA5, THAP6, ZNF432, MTFP1, LGALS3BP, SOSTDC1, MTMR9, SENP5, RGPD5, RPS6KA4, PLK1, GAB1, SEL1L, BCL11A, CEACAM1, TLR1, CPEB3, DYNLL2, STAT5A, MID1IP1, ARHGEF40, SLC43A2, IL1RN, BCL2L14, SEC24C, ANKDD1A, PREX1, ITM2C, DPY19L3, LZTR1

Column: pcbi.1010761.s009.xlsx-Epi_GEMs-V3369
Genes (44): AGA, ATG16L2, NR4A2, ELL, OSGEPL1, UBOX5, H2AC25, RAB33B, CENATAC, BGN, CBX4, PTPRG, STEAP2, SSX2IP, ZNF267, STAC3, ZCCHC3, HDIP1, SMPD1, ZNF544, SPEF2, TENT5A, DOCK11, NUDT19, ZBTB48, PROB1, SGSM3, KIAA0232, CXCL12, RAD51B, UBR1, MTMR3, PIK3C2B, USP33, SAP25, AP4S1, TTC32, MMP19, SPRR2B, PPP1R21, GOLGB1, LRCH3, TNFSF10, SMKR1

Column: pcbi.1010761.s009.xlsx-Epi_GEMs-V3370
Genes (47): BBC3, PHF3, ETV2, PNPLA2, TRIM8, MDM2, ARSA, PRSS8, DMKN, SMG7, MS4A7, LTC4S, SLAMF1, KRT86, TLR6, LYL1, NPAT, PPP1R15B, PARD6A, CYP24A1, BCAT1, SBF1, RAI14, DPY19L3, AKAP17A, CCDC180, GPS2, APPL1, MIS18BP1, TPP2, TIPARP, CCDC9, KDM5D, U2AF1L4, REL, ZNF644, RHBDF2, GADD45B, TREM1, BOLA2B, FBXO48, ATXN2L, CBFA2T2, RPS27, ELP2, ORC4, FGF7

Column: pcbi.1010761.s009.xlsx-Epi_GEMs-V3371
Genes (44): THAP1, SERPINB4, YY1AP1, NF1, RPS3, SPNS2, MKNK1, RAB12, ZNF48, MTMR10, OSBPL5, CWF19L1, CATSPER2, SERPINB3, TMEM65, GNS, ARHGAP35, SIGLEC14, TTLL3, APOOL, RHOB, PROB1, SLAMF1, TENT5A, TRAF6, OTULIN, DGKD, RNASE1, CUX1, SLC33A1, RNFT1, HS3ST3B1, NAPB, NEDD1, CCDC159, TUBGCP2, POFUT4, CRTC2, CCR2, TUBE1, KLHL20, MPPE1, PLPP1, CYB5D2

Column: pcbi.1010761.s009.xlsx-Epi_GEMs-V3372
Genes (47): TBC1D15, CNOT8, HERC1, WWP2, RAB2B, SBF1, CNOT10, RPAP1, CTHRC1, SMAD4, COL12A1, CYB5D1, JARID2, BRD3, PILRA, FMNL3, CWC22, PPM1L, UBXN2B, USP9X, BCL3, HELB, TSPAN13, DIO2, OAS2, USP47, LYST, COG3, FAIM2, SPRR2A, ARL4C, PHC1, ZNRF2, ZNF678, PLCH2, STAMBPL1, TRIM23, TCTA, MZF1, NPIPA1, PPP1R3B, ACTN1, FAM13A, RANBP2, BAHD1, RNGTT, MKLN1

Column: pcbi.1010761.s009.xlsx-Epi_GEMs-V3373
Genes (44): FXYD2, BCL2, JMJD6, POLI, ARID4A, LRRC28, TULP4, METTL16, DCTN4, POC5, PRCD, CLCN5, RBM45, IFIT5, LAMA3, ARNT, NBPF9, CHUK, IL13RA1, SLC25A40, TRAPPC10, TBC1D15, PCED1A, RRN3, ARMCX3, HECTD4, CDK6, RNF141, ZBTB48, RREB1, A2ML1, PRAM1, AKAP17A, TNFRSF4, BLTP3A, RFX1, TIPARP, LHFPL6, HASPIN, GJB2, MBD2, MPRIP, CPT1A, FURIN

Column: pcbi.1010761.s009.xlsx-Epi_GEMs-V3374
Genes (40): IFIT1, DOT1L, FKRP, ID2, ZNF773, FBXO44, ZDHHC1, HEY1, EPB41L3, CCL23, FAM91A1, DOP1B, PRPS1, SLX1A, R3HDM1, GAPDH, MMRN2, NR4A1, S100A9, AP5B1, NSUN3, MIDN, AQR, SAMD9L, HHAT, REXO1, VPS13C, GALT, C18orf32, TRIM23, MEMO1, RAB13, TMEM181, NUMA1, C1orf54, CPT1A, ENTPD4, ZBTB4, RGS3, SNCG

Column: pcbi.1010761.s009.xlsx-Epi_GEMs-V3375
Genes (45): NTHL1, TLNRD1, ITGA1, MYL9, CENATAC, ZNF761, HCFC2, FBXW7, GIPR, ZEB1, LYRM1, RFX2, TUBA1B, DAGLB, EMSY, DDX60L, TMEM260, STEAP4, PTER, ZNF891, COL19A1, SIK3, SOCS3, GAS6, RBM41, ZNF320, SAA1, ARAP1, UBE2S, DKK3, TBC1D2B, CES1, CLU, WDFY3, DYSF, PHF21A, BCLAF3, DUSP14, EID2B, GPRIN3, MTMR11, SERPING1, KLHL9, LAMA4, THADA

Column: pcbi.1010761.s009.xlsx-Epi_GEMs-V3376
Genes (43): CHERP, SHPRH, ARHGEF40, CLIC3, SPRR2B, ENC1, WFDC1, NUSAP1, SCGB3A1, NREP, CAV1, TMED5, LAMP3, PRRT2, PRKCD, UGGT1, SPRR2A, IKBKE, APOOL, CCDC91, CSGALNACT1, APOL1, TXNDC11, RFESD, NELL2, RAPGEF6, PRKAG2, ZBTB11, ZNF28, SETDB1, CLNK, BRCC3, ANKRD37, MROH1, RECQL, CACNB1, AOC1, STX17, ABHD10, KLHL12, CNOT10, NBPF20, ZNF276

Column: pcbi.1010761.s009.xlsx-Epi_GEMs-V3377
Genes (46): UXS1, PLEKHA1, GADD45B, ZNF12, ACRBP, ANKRD35, CCL20, AREL1, SNED1, ZNF7, ZMAT1, EFNA1, DOK3, POU5F2, KDM2B, ZNF785, MEGF9, IKZF3, CPE, SFI1, SAMD9, PKIG, SIN3B, TMEM168, NR2F2, CCDC142, ZNF280C, MYL9, TNFSF14, MME, CHSY1, GGT5, NAA25, AGER, STRN3, SKI, RFXAP, ABHD10, PCNX2, PLPP5, DENND2C, NFKB1, ZNF48, RAP2C, CCDC32, SFN

Column: pcbi.1010761.s009.xlsx-Epi_GEMs-V3378
Genes (41): SNN, VPS8, KLF2, MLLT3, APOD, PHC3, CLCA4, VIRMA, SNAPC4, PLAGL1, MIOS, PIP4P2, TMOD1, TEPSIN, HENMT1, SLFN12, KRT13, MYL9, TNFRSF25, SLC25A42, PEX1, JDP2, ZNF304, CLN3, ENTPD1, DDX60, CGAS, CDH23, NEDD9, VTI1A, CTSO, MED15, C20orf204, INPP5F, TBKBP1, DBF4, GNLY, SNTB2, ETV7, IKZF3, KDM3B

Column: pcbi.1010761.s009.xlsx-Epi_GEMs-V3379
Genes (41): YJU2B, GNL3L, TLR1, GPHRB, MCM7, PTGES, SUSD1, UBE2G2, RYBP, GHRL, CIDEB, ZNF316, ZBTB37, NRIP1, TOP3B, A2ML1, WDR59, SLC31A2, PABPC1L, ZFP30, PRPF18, DAPL1, BTN3A1, FLVCR1, SUPT6H, SNRNP48, PAQR3, RANBP6, RBM12, RAF1, RXRA, CHERP, PECAM1, SETD6, MLH3, HVCN1, GZMB, ETV2, PDE4DIP, FBXW8, ARSG

Column: pcbi.1010761.s009.xlsx-Epi_GEMs-V3380
Genes (43): DMGDH, FGFR1, TMEM63A, NIPAL3, CAMK2G, WDR48, NUP160, ZNF766, ZNF417, ZNF597, ZBTB25, SLC25A30, FABP4, MTMR4, BGN, ATG13, B3GALT4, CWF19L1, DENND2D, KCTD18, RAB3D, TTC38, CCND2, FOXN2, ITGB8, HAUS2, LMO7, RHCG, TAOK2, EGFL7, MKNK1, SAMTOR, FAM117A, TMSB15B, ARHGAP27, RBM15, SYNC, SORBS2, SOX2, OTUD3, OTULIN, XPO7, CIC

Column: pcbi.1010761.s009.xlsx-Epi_GEMs-V3381
Genes (47): PPIP5K2, WWP1, SACM1L, SNAI3, MLXIP, CXCL3, TMEM131, KRT18, GSR, ICA1, PPM1D, ARMC5, FKBP11, TSGA10, DSP, TDRD7, ACOT4, NUP98, PLCG2, GPHRB, NPC2, BTN3A3, MT2A, MEF2D, CSNK1G3, MUC1, GCSAM, RAPGEF1, LIMA1, GALNT11, RUNX3, NCOA2, ARL5B, BCAS3, CFL2, WASHC2C, MYCL, RAB24, TSPAN5, PDZK1IP1, SNTB2, THY1, SERPINE2, ANK3, CHRNE, GAPVD1, LRRC25

Column: pcbi.1010761.s009.xlsx-Epi_GEMs-V3382
Genes (41): BCL2, SPRR1B, MED29, ZNF493, ZCCHC7, SERTAD2, KIAA1328, PPIL2, NEK9, ZNF839, ZBTB24, CRACR2A, ALS2, DRC12, STIM1, ZXDA, ZNF439, FBXO9, KIAA0825, OLFML3, DNAJB1, CERT1, AIF1, CHMP6, GK5, ZNF14, SERPINB8, DCAF15, CTSS, NCF1, BLTP2, ETFDH, HIF1AN, ENC1, G2E3, ZFYVE16, LDLRAP1, HDIP1, TAS2R14, ABRAXAS1, COA6

Column: pcbi.1010761.s009.xlsx-Epi_GEMs-V3383
Genes (37): NCDN, ZNF688, ZNF101, NDOR1, PPP1R3E, ZNF500, AMTN, RAB30, LCORL, NKAPD1, ARIH2, ATF5, LINS1, ZNF577, ZNF12, DCUN1D1, KDM7A, SFT2D2, NPTN, FMO4, MIDEAS, SMG5, PTPRS, ZDHHC21, SFRP2, SMARCD3, KIAA0319L, AGFG2, BOD1L1, HECA, PABIR3, RERE, ALS2, SAMTOR, TMEM33, CDYL2, IER5L

Column: pcbi.1010761.s009.xlsx-Epi_GEMs-V3384
Genes (44): ZCCHC24, IFI44L, TUBGCP5, HS3ST1, TGM2, BAHD1, CHCHD6, MIEF1, STK36, ZNF395, CPD, ABCD1, HDAC7, FOXJ3, RHOV, HSD17B7, INTS6L, LRP1, TRIM73, KIF13B, CRYZL1, LRRN3, MRPL53, PDE7B, PARP16, GPANK1, ZNF257, MED26, TMEM60, ZNF212, THBD, ERAP1, MIIP, CEP170, CASP2, CPSF7, ACTC1, VPS8, PDIK1L, TSHZ3, PIBF1, VILL, SLC24A1, EHBP1L1

Column: pcbi.1010761.s009.xlsx-Epi_GEMs-V3385
Genes (43): PUS7L, DAPL1, CORO1C, SIDT2, PHKG2, ATF1, PPP6R2, VRK3, TRIM39, DIS3L2, NR2F2, TRIM41, GOLPH3, SP4, MAPK11, ZNF181, MMS22L, UBA7, PARP4, MAP3K11, DOP1B, KCTD20, SERPINI1, AGTPBP1, CCDC7, CDK13, AREG, LY6K, ZNF44, CST6, C5AR1, FAM8A1, ANKRD42, AKT3, SLC25A24, ARIH2, SPARCL1, ZCWPW1, S1PR1, VPS53, SKIC2, ZFPM1, LTO1
